Paper: PMC9045800
Source: Rummagene, which extracts columns of genes from supplementary tables. Genes are given as human symbols even where the study used another organism, and not in the table's order.

Column: fcell-10-818616.nxml--uPAR_signalling_partners
Caption: indicates that uPAR physically associates with transmembrane receptors, forming complexes active in signal transduction (**Table 1**)  Membrane interactors of uPAR and signalling effectsIntegrins αvβ1/β3/β5 α5β1/α3β1FPR1LRPCXCR4EGFRPDGFRVEGFR2IGFR1sLR11Caveolin
Genes (6): CXCR4, PDGFRB, FPR1, EGFR, KDR, FCGR1A
